Source: Rummagene, which extracts columns of genes from supplementary tables. Genes are given as human symbols even where the study used another organism, and not in the table's order.

Genes (1632): TMEM255B, LTB, MORF4L2, BTF3L4, JMJD1C, RIN3, SYAP1, VRK1, PTGER4, MAFF, RNF169, BTG1, RABL3, FCHSD2, KLRC2, PSMC5, RAB8B, LARS1, PHF21A, CLEC7A, SOCS6, MMP25, CDADC1, KLRC1, SLC9A8, APOBEC3G, COQ10B, RPS26, DRG1, PRKG2, FHIP1B, CDC14A, IL1RAP, PHEX, NUCLEOLIN, BLNK, SOS2, TANK, ZNF81, TARDBP, RLF, ZFAND3, LAG3, UBR2, MED12, PPIF, FOXS1, PIK3R5, RRP15, HERPUD2, GPR25, FOSB, IGLL5, TRAT1, SCLT1, PLEKHO2, CD40, GBP2, PSMA1, SLC11A1, HLA-DRA, ESCO1, MMADHC, CD5, AMIGO3, TNFRSF13B, TLR10, FPR1, HYPK, IGF2R, RIN2, CSF1, THUMPD3, MON1B, PMM2, DTHD1, WDR26, MAP3K2, IFIH1, GABPB2, RAB5IF, BEGAIN, NKAPD1, NABP1, NCR3, COX16, CD28, FGGY, UNKL, CXCR3, PALD1, FOXI2, FKBP15, VASH2, MANBAL, PDCL3, PACSIN2, PAN3, PTPN12, CD79B, PPT1, ROBO4, GNG2, SLC60A2, PSMD10, SLC12A6, CCT8, SAMSN1, RASSF2, MEFV, PLK3, TBX21, NR4A3, RAB21, SYF2, NCF2, USP6NL, OSM, FUT7, TRIM47, ZNF552, CDKN2D, SPIN4, XCL1, ERN1, PTGDR, ST13, CFLAR, MTMR14, MBD4, SAT1, SGF29, MIX23, SLIRP, PBX2, NCAPG2, BLOC1S3, ERP29, AMPD3, ZBTB21, TSPAN2, LST1, SIDT1, CD300C, LDLRAP1, DEDD2, ABHD13, MNDA, AREL1, TRIML2, NUSAP1, BATF3, IFNB1, IFRD1, VPS26A, FGD2, IPMK, BACE2, PIAS1, TNFRSF10C, SLC45A3, CHD4, RBM47, CDC26, FBLN7, CCDC178, XKR8, TAPT1, ADGRG3, HS2ST1, GEMIN6, TRAPPC8, ARID4B, EFTUD2, CTSW, IFNGR2, NOL11, BRD2, CD55, FHIT, OSBPL2, CDC5L, CYBB, CIITA, CASP1, QTGAL, TNFSF14, FAM110A, RASGRP4, CMA1, PLPP5, TCEANC2, PPP4R1, FYB1, BCL6, CLOCK, TMEM272, LOXHD1, TASL, PSMC3, CAPZA1, CDK15, AFTPH, IQGAP2, ADGRE3, CD300LF, P2RX1, GPR65, CFAP119, FCRLA, CXCR2, PSMA4, UNC93B1, CCDC25, SUPT6H, HESX1, TBL1X, DLD, DCPH1, SLC8A3, FAM204A, PGS1, CYRIB, KMT2C, TREX1, UBE2R2, YWHAE, TNFAIP8, GTPBP1, HYLS1, P2RY6, STX8, CHD2, SKIC2, API5, COX20, LILRA1, CCR6, CALML4, GCA, AKAP13, ITPK1, HLA-DPB1, SPG11, LIN7C, TOE1, LPGAT1, MYO1F, ZC3HAV1, DAZAP2, MPPE1, MRPL51, PTCHD4, PPIE, TAX1BP1, EIF2S1, SLC49A4, TAF9, ATP5PD, SPOCK2, METTL21A, NR6A1, USP4, CLEC4C, TWF1, IFI30, MICU1, ABCA1, QTMAN, IHO1, SIPA1L1, TMEM156, PTX4, RNF34, MYL12A, GMFB, SEC61B, ETF1, ZNF600, STAT5B, AGO4, SNX7, APOBEC3A, FCRL6, GPBAR1, AHCTF1, CREBBP, DOCK10, TNFAIP3, RTF2, IL2RB, IFIT2, ZFP36L2, LARP7, E2F5, ADPRH, KCMF1, IRF4, HPGD, ZRANB2, KLRK1, C17orf107, CDK13, FCRL5, RHOA, CTLA4, CXCR1, CCDC50, DERL3, ZNF292, ZNF860, NR1H2, NBEAL2, FANCB, THAP9, GIT2, IL13RA1, B3GNT5, PDGFB, ATXN3, AQP9, MYO9B, TLE3, LEPROTL1, GDAP2, MSL1, NLRP12, TPR, VAPA, N4BP3, BRAP, BRCC3, AKIRIN2, MTMR11, NR4A2, PTGS2, RHOH, CCR8, PDE4B, FCER1G, PTPN4, TRH, KIF17, UMODL1, FHIP1A, STAP1, DDX3X, SLC35F6, PFDN4, TMEM167B, FAM114A2, CSF2RB, CCR10, WRAP53, IRS2, SUMO2, SETDB2, RNF125, ECSCR, RASGEF1B, SCT, SNRPD3, CPA3, TIPE1, TNFRSF13C, ANGPT2, ULK1, BCL10, FAM8A1, MOCS2, LILRA5, DNAAF2, CSRNP1, PLEKHD1, VDAC3, GMPR2, MEPCE, HERC5, RAD51AP1, RAD17, KIAA1549, TMEM71, CPNE5, SUB1, DEPDC5, GNPTAB, NDUFAF2, TREM1, SNRPG, RAB31, SH3GLB1, SVOPL, NMI, UBE2V2, ZNF329, IVNS1ABP, SH2B2, TPMT, SAR1B, CLEC4F, ZAR1L, PPP6C, TOPORS, STX6, UAP1, WAPL, MS4A1, SPTY2D1, ZNF267, CD40LG, ISL2, PIGV, TLR7, PIGX, JUNB, ERLIN2, GNAI2, ZBTB1, CRLF2, SF3A1, BRAF, PIK3CA, ROCK1, ZNF385A, NHLRC4, FBXL3, LILRB2, SLA, C6orf62, HLA-DRB1, GSK3B, IL1RN, N4BP1, GGNBP2, CSF3R, PRR14, ZC3H12A, ALG2, ANGPTL5, PER1, ARAP1, GGPS1, TOR1B, FIP1L1, EAF1, RAD21, PNPLA8, CNST, RAD18, ANAPC13, UBAP1, HHAT, COLQ, ATG16L1, FCGR3B, RBM8A, FMNL1, TIE1, BPNT1, ZDHHC18, NCOA4, LCP1, ZNF852, THEMIS, ZNF850, GALC, ZNF687, IL33R, GZMK, TARP, NAMPT, SIGLEC6, CREM, PIK3R6, XRCC6, PSMC3IP, CAGE1, POMP, DOK3, LILRA4, UBA3, NOSIP, GZMM, NFKBID, FER, CEP19, BRD8, AP3S2, STK16, STAM, METTL13, SLC38A11, LYN, LAIR2, RACGAP1, BLZF1, ZNFX1, SLC18A2, MNAT1, THEM4, TIFAB, CTBS, CINP, FLOT2, TRIB1, ACSL1, AFF4, BFAR, SPATA13, TNFAIP2, CCDC122, BLK, GTF3C6, HBS1L, ZNF335, GAB2, KBTBD2, LAX1, RGS19, HECA, C5AR1, VPS13B, NINJ1, CWC25, GMCL1, TIMMDC1, SMG6, IFIT3, NKG7, JAML, CDK7, ZMYND15, TSPAN31, RIOK1, CPD, CHMP4B, SP110, EVI2B, KCNQ1, HLA-DOA, RENBP, CCDC90B, NSA2, UBE2L3, KCNK17, ZGLP1, LCN10, SAMD3, TMIGD2, TMCC3, LCP2, UBD, CD300A, NFAM1, TTK, XPO6, TFB2M, SLC2A3, TRPM6, CASP5, CD74, MRPL40, SSR1, IRAK2, ANXA2R, GPATCH11, GATA2, TRAF1, DOT1L, ANKRD27, CCL3, VCAN, ATF6B, TIPIN, PPP4R3A, MMP3, TYW3, CD180, DENR, CHUK, PRMT2IP, FAM177B, SLU7, TPSD1, HPGDS, PATL1, CXCL16, ZBTB2, XRCC5, RARS1, TPI1, NFKBIA, PNOC, BTBD9, VMP1, UPF2, MAPKAPK2, CSF1R, SSH2, ACTR3, PTBP3, PLRG1, CLEC12A, TNFRSF17, KDM3B, EXOC8, RESF1, TSHZ3, TREML4, CD300E, EIF1AD, COPS2, CEP57L1, PARP10, IL27, OASL, YTHDF3, ZNF668, FLCN, TLR4, PIGK, CD44, CSNK1D, DHX40, SBNO2, CPQ, GNLY, IL3RA, PTAFR, RASSF1, TPSB2, SF3B6, PPP2CA, SNX18, MAPK14, RPGRIP1, RAB27A, IFTAP, IL4, MMRN1, MTAP, C9orf72, UFM1, LSM7, TM9SF2, B3GALT4, PYGL, CD226, TSLIG3A, SARNP, SPDL1, LYST, SLC44A2, UBE2V1, CD22, RNF103, VTA1, SLC9C2, CBL, NADK, GLCE, BLOC1S6, ALDH16A1, CLEC2D, MAPK13, CENPN, LPCAT2, SLC2A6, KDM5A, LETM2, TM4SF18, MLH1, RAD51C, SH2D3C, ZHX2, HNRNPH2, CD2, SRC, UBN1, TAF13, ATG2A, WNT10A, PHF20, TBC1D31, ERGIC2, ARL4C, CXCR5, P2RY13, GGA1, ZNF831, RPL14, RPL26, TRNT1, FGFBP2, GBP1, CSDE1, SKIL, PTEN, CD79A, LCOR, PASK, NUP214, GNG10, MRPL1, C2CD3, WAC, TPSAB1, HCK, NUMB, RNASE6, ARHGAP25, CXCR6, LRRFIP1, SH2D1B, IL26, KATNBL1, CREB5, FMR1, VWA5A, SUGP1, NOCT, FOXP3, FCAR, RWDD2B, NIN, DYSF, BATF, LIPN, BCL3, NVL, VNN2, IL4R, ENPP3, IER3IP1, ZNF438, PYHIN1, PLEK, USF3, ASB7, HDC, GPATCH2L, CLN8, NUP188, LILRB1, BOD1L1, EAPP, HNRNPC, TSLIG1, VMO1, TBCC, JRKL, MME, KCNJ15, DSE, RFX5, EML4, PPP2R5C, PLD4, ATOSB, CR1, MS4A6A, CSAD, ZBTB33, WIPF1, KLRG1, COP1, ALOX5AP, PLXNC1, HNRNPA2B1, MUC8, TTC1, CD14, UTP25, SUMO1, KLRF1, HLA-DOB, LLPH, PHACTR4, RAF1, IFITM1, PAX5, GNA13, GNAI3, VPREB3, ZNF146, SOCS3, RFX3, PIN4, TBK1, USP15, JUN, PCNP, EXOSC2, IL2RA, MGRN1, SDCBP, ARHGAP26, VASP, THAP12, DDIT3, NFIL3, SAR1A, TEC, IL12B, YWHAZ, CFAP58, AKIRIN1, ERH, ZBTB14, CHMP5, TMEM127, CPPED1, SOD2, RTCB, TRIM25, ZFP91, FCRL1, SRPK1, PMAIP1, BRD4, ITM2B, ZBTB32, NIBAN3, DCAF5, LY96, SMC6, ING2, EHD1, PKN2, ARL8B, EGR3, SEMA4A, COL19A1, P2RY14, NLRP6, RIPK1, STX11, RGS1, TRDMT1, XRN2, PLCG2, DOCK4, TNIP1, DLC1, LIN54, CCL5, CD72, PEAK3, TRIT1, AMPD2, FBXO38, ECT2, CTDSP2, LMNB1, NEDD9, TRIM39, USP32, BLTP3B, INPP5K, CEBPB, NDST2, H3-3B, N4BP2L1, PTPRE, FCRL3, NIBAN1, PLEKHM1, ADORA2A, TXNDC9, UBXN10, LTC4S, OSBPL8, CNOT10, IFNG, THOC7, MED12L, SYCP2L, SSB, KRTAP1-1, NIFK, ABTB1, RAB5A, LSM3, CTDP1, PTPRCAP, RNF144B, ATP2C1, WDHD1, TMEM170A, CCDC183, RPGR, TUT7, RIPK2, CYB5R4, ATP2B1, FGD4, HAUS3, PBXIP1, PELI1, TXK, DCAF13, UBE2K, TLR8, AIF1, PARPBP, HIVEP1, SHOC2, TARS1, TBC1D4, EIF4B, NEDD8, HNRNPH1, FCER1A, MRPS33, GABPB1, ZWILCH, CXCL2, OAS1, CEACAM3, PSME3IP1, RPL36AL, FAM53C, MTFR2, PHOSPHO2, IFI44L, DNAJB1, DDX3Y, PBDC1, RB1CC1, QPCT, KAT6A, LRRC4, DDX46, LYRM2, FKBP3, SPCS1, SNX10, VPS29, TOX4, JMY, CDA, SRSF7, SMAD7, RORA, USP3, PBX4, PFKFB3, TBCE, ZCWPW2, PSMA3, TMEM154, CENPE, C11orf58, STAT3, CBFB, ZNF683, ZNF101, PRPS1, PRDM1, MS4A7, LRRK2, METTL14, FCGR3A, WDR11, BCAS2, TENT4B, OTUD5, NUP50, CRYZL1, PSEN1, IL23R, EOLA1, IL17RA, NTN4, CSF2RA, ADAMTS18, TTC24, FCN1, ELF2, RNF19B, MXD1, TET2, CTNNBL1, LMNA, JOSD1, CCDC97, MYADM, C1D, FAM13B, TNFRSF1B, KLF6, CD8A, ZNF705A, ANXA1, SPG21, PHF20L1, LIMK2, JMJD6, HARBI1, PSMB4, CHIC2, TLR2, TMCC1, SHD, PEX16, PLEKHF2, TC2N, BACH2, PPCDC, BLTP1, RNF31, TAF7, NRBF2, GLT1D1, PPIL3, KIF18A, NFATC1, ATP8B4, HEATR3, APAF1, RGS13, CD82, RTCA, STXBP3, PHAX, TLR1, SH2D4A, CLEC4E, GPSM3, PPP1R15A, SNU13, BLVRA, RBPJ, PPP4R2, ITSN2, ANP32E, IFITM10, PEX2, PIK3IP1, HLX, TRIM24, NASP, PPP1R9B, RPL11, TBXAS1, POU2AF1, CDC23, MAP2K3, ADGRG5, AP1G1, APTX, CCR4, RBM3, NFKB1, CCDC134, ADAR, HERC3, LITAF, LRP10, ADGRE2, BTN3A3, SIGLEC10, MYCBP, PLPP3, ICAM3, CETN2, DHX8, MOV10L1, TTC16, FOLR3, ARFIP1, VDR, KRT34, PRKX, RBM23, ABHD5, S1PR5, HMGB1, TSC22D2, BLOC1S2, ITGAX, FNIP1, LYSMD3, PREX1, HRH4, SMU1, FLT3LG, DIPK2B, SPA17, TNFRSF18, GPR171, TLDC2, SLC45A4, ITCH, GLOD4, TBC1D7, ZBTB25, WTAP, IGSF6, ZFC3H1, TENM1, FOXP1, NDE1, UBLCP1, POFUT4, CLP1, HLA-DPA1, ALS2, CD58, ADGRE1, LDLRAD4, CWC27, CCNG2, TRAF4, RRP1B, COPZ1, GP5, HLA-DMB, SOX13, WARS1, ZNF467, YPEL5, KDM3A, RASSF5, PCNX1, APOBR, HMGB3, MFN1, LYPD2, SLC22A4, GATA1, ACTL6A, TMEM242, STK40, SDE2, PARK7, ZBTB7B, NCR1, MTERF4, CCNL1, NUDCD1, IRF8, TAGAP, PDCD10, SNX11, CDYL, CLEC6A, NDUFS5, CIC, ADGRF5, IL13, MFAP1, CD2AP, SMCHD1, DUS2, IFITM2, CXCL8, ST3GAL2, GIMAP7, TMEM140, MRPL42, ANAPC15, MX2, REPS2, SETX, PRKD2, HS6ST1, LY86, SGPP1, UBE2J1, PPP1R26, VCPIP1, RNF44, KIAA0232, OTUD1, WDFY4, CAB39, TNFSF15, P2RY8, FRMD4B, ANP32A, MAP2K6, SEC11A, TAF15, FLOT1, CX3CR1, RALGAPA2, GCSAML, DPM1, TENT2, OSBPL11, IL1R2, RIPOR3, S100Z, SPATA2L, TENT5A, PTCRA, SKA2, DOCK5, BNIP2, MKNK1, GADD45B, CTSS, SNUPN, ATP6V0A2, FLT3, ENY2, KIF20B, LBR, DOCK11, TBC1D23, DDX18, CHST15, PAQR5, SLC6A6, PMS1, TSPAN4, FPR2, CCRL2, WHAMM, PARP4, FCGR2A, APBB3, MPIG6B, ADAM17, PURB, MBOAT7, CAV1, RBM14, BCL2A1, GPR132, NR1D2, KDM6B, BZW1, SMPD2, RAB2A, DHRS7, CENPQ, AP1S2, GTF2H3, SLC15A4, OLA1, TLR9, SCIMP, NFYB, STX7, TREML2, SAMTOR, TCEAL8, FBRS, SPRTN, CYB5B, RGS2, SNX2, ZCCHC9, RBM41, LRRC25, ANKRD28, RIOK2, SIRPG, UBAP2L, CREBRF, NRDC, THAP2, VPS8, POGZ, HBP1, MAGOHB, MEGF9, SPIB, LMBRD1, TINF2, PSMA5, BMP2K, CDKN1B, MAGOH, NUP98, PHACTR1, ALDH7A1, GTF3C3, LRRC36, TFIP11, CFL2, MRGPRX2, PILRA, ABI3, RAB27B, GPCPD1, IFNGR1, ZKSCAN3, ENTPD1, AQP10, RPF2, GPR84, COMMD3, MRTFA, SOX18, KPNA4, IPO8, XRCC4, OXNAD1, VCF2, BID, FCF1, SRP9, PRF1, ARMC5, ABRAXAS2, COPS4, GK, AGAP1, CXCR4, CCN5, BIN3, GPR27, AGTPBP1, CASS4, ASNSD1, GZMA, HAT1, HSPA5, KCNA3, CD19, EP300, SRSF6, ARL5B, CD160, NBN, HNRNPK, NOL10, NAP1L4, PPP1R18, BUD31, SYNJ1, KLRD1, ALPK1, CRACR2A, BTG2, ZFY, C3AR1, TIMM8A, SPOPL, IL1B, RIT1, PRR13, HSD17B11, ABHD2, RGS18, SLCO3A1, RALGPS2, ZNF791, ABHD16A, ARHGAP30, LSM5, MIDN, AKTIP, C1orf162, BANK1, KLRF2, CCR2, EDAR, SSBP1, FLT4, PSMC2, KLHL2, TIMM21, ESF1, CASP3, CYSLTR1, G0S2, TRAPPC4, ANKRD12, HAUS8, HNRNPR, IL13RA2, KIT, PPM1J, RSL24D1, ANKRD55, MLKL, HAPSTR1, CD83, TRIAP1, PBK, MID1, TMEM150B, SNRK, TMSB10, EREG, AMHR2, DDAH1, IL18RAP, MCTS1, BAZ1A, FAM43A, PSAP, CD6, SRGN, ZBTB43, RC3H1, SEMA3C, RUNX3, CAMK1D, DNAJC8, ISG20, RAB35, TIGIT, HTR3A, TSLP, ACAP2, PGGHG, NUDT17, SNX13, POLR2K, GIN1, TIPRL, OXER1, ADCYAP1, TNFRSF25, PUS10, CCNJL, CKAP5, ARHGAP31, ANKRD13A, WDR3, MRPS18C, CACUL1, NMUR1, VAV1, MAEA, APLN, RAB24, PRIM2, CDH5, ITPRIP, RNF149, MTMR1, ELMO1, DENND3, CSNK1G2, TNFRSF8, WAS, ZBTB48, FGR, GMIP, SEC14L1, IRAK3, CLEC4D, CENPK, BMP4, PIP5K1A, PRKCH, TAMALIN, RICTOR, NSMCE3, UBXN2B, TCL1A, MS4A2, SH3BP1, CPM, APBB1IP, SRP14, CEP20, USP36, BCL11B, PUM3, STX5, ICAM4, ADAM8, AGO3, SNX22, IL5RA, GPR15, CD101, CEACAM4, POLR3E, FASLG, SAP130, TMF1, DNAJC24, SIGLEC8, RBBP8, SF3A3, GZMB, PSMD14, DHX34, RANBP2, PRC1, NFKBIE, NSMCE1, RNF24, NCOA2, UBE2D1, TESK2, TXLNA, CLEC17A, NAAA, RILPL2, TLK2, SMARCE1, OSGIN2, NARS1, IRF7, TCL1B, PHB1, CCNDBP1, NMD3, OXSR1, GZMH, RPL7, CD200R1, SUSD6, ICOS, ABCE1, NSMAF, ATXN7, YAE1, NFKB2, FGD3, CFAP92, IRAG2, TXNRD1, RIMOC1, AFG2B, PSMC1, ACTR2, NXT2, SPAG9, STX3, ACAN, ZNF263, H3C1, CCDC71L, DAPK2, UTP11, CIRSR, TRERF1, DUSP5, GMEB2, PXT1, MIER1, GFI1, ZCCHC17, MCL1, FCER2, H4C8, RIC8A, STAT6, ATG7, CWC15, ST8SIA1, PROK2, ITPKB, CNR2, THUMPD2, CEP63, CHCHD7, MAP3K8, SLC15A3, PSMD4, SKIC3, CEP152, SMAP2, SSX2IP, PRAG1, ALOX15, AHR, FFAR2, ARHGAP9, SPAG1, EIF4E2, LILRA6, CYRIA, NFKBIZ, BTLA, LEO1, PCED1B, ATP11B, MED25, TNFSF18, UMPS, CHST11, SIRPB2, UBE2D3, KRAS, CPSF2, EDARADD, GAR1, SENP3, SYTL2, CBX5, LONRF1, TOM1, ZNF281, PLEKHG7, ICAM1, NLRP3, PANX2, ESX1, ELN, ZNF107, RFC1, AXDND1, FCRL2, ZNF215, SFT2D1, PLAUR, DRAM2, TATDN1, P2RX5, NUP43, DENND5A, RABGEF1, RCAN3, FGL2, MTF1, ECI2, KLRB1, ELL, ETV3, RUBCNL, FBXL13, SECTM1, EEF1AKMT1, DUSP10, IL21R, VAMP3, TICAM1, MAP3K5, TNFRSF4, PNRC1, ORAI2
Column: mmc2.xlsx-Sheet1-Gene
Caption: We derived gene sets highly specific to immune cell tissue types (**Table S4**)  Table S4. Cell-Lineage-Specific Gene Markers Derived from FANTOM5, Related to Figures 1B–1D, 2, and S1See separate excel file filename Table S4.xlsx

Genes (5): EXOSC9, EXOSC6, EXOSC10, EXOSC2, EXOSC1
Column: mmc2.xlsx-Sheet1-Peak

Paper: PMC6718830
